Paper: PMC4415270
Gene lists read by software from the paper's tables and supplementary files (Rummagene). Names were converted to human gene symbols, whatever the organism studied; row order is not kept.

Column: v1.xml-Table_1-Unnamed_0
Genes (17): BRD8, C8G, CAPZB, CFAP300, CLPX, FAM151A, GIMAP1-GIMAP5, GJC3, GYS1, HIC2, NOCT, OLAH, PF4, PIRT, RNF182, RNH1, STK32C
